Gene lists read by software from the paper's tables and supplementary files (Rummagene). Names were converted to human gene symbols, whatever the organism studied; row order is not kept.

Genes (10): FABP2, FABP4, FABP6, FABP12, FABP7, FABP1, PMP2, FABP5, FABP3, FABP9
Column: ijms-25-07717.nxml-Table_1-Unnamed_0

Paper: PMC11277531
